Paper: PMC12789529
Gene lists read by software from the paper's tables and supplementary files (Rummagene). Names were converted to human gene symbols, whatever the organism studied; row order is not kept.

Column: 41598_2025_Article_14297.nxml-Table_4-Func
Genes (5): F2, F7, F3, F5, ATP5PF
